Gene lists read by software from the paper's tables and supplementary files (Rummagene). Names were converted to human gene symbols, whatever the organism studied; row order is not kept.

Genes (9): DOCK9 LOX SLC4A11 SOD1 TGFBI TIMP3 VSX1 ZEB1 ZNF469
Column: genes-16-01147.nxml-Table_1-Gene_Name

Paper: PMC12562931
